Source: Rummagene, which extracts columns of genes from supplementary tables. Genes are given as human symbols even where the study used another organism, and not in the table's order.

Genes (22): AVPR1A, C7, CDH12, CHRNA5, CNIH3, FBXO11, FOXP2, GIPR, GNLY, JADE1, MGA, OR7C1, PAPPA2, PLAC9, POMC, RAMP3, SFRP4, TBC1D8B, TBKBP1, TRIM71, ZNF831, ZYG11A
Column: bvae040.nxml-Table_3-Unnamed_0

Paper: PMC10949357
